Paper: PMC10873351
Gene lists read by software from the paper's tables and supplementary files (Rummagene). Names were converted to human gene symbols, whatever the organism studied; row order is not kept.

Column: 41420_2024_Article_1849.nxml-Table_1-m6a_regulators
Genes (10): ALKBH5 FTO IGF2BP1 IGF2BP3 METTL14 METTL3 METTL5 VIRMA YTHDF1 YTHDF2
